Paper: PMC2974636
Gene lists read by software from the paper's tables and supplementary files (Rummagene). Names were converted to human gene symbols, whatever the organism studied; row order is not kept.

Column: pone.0013854.s004.xls-Sheet1-Unnamed_2
Caption: Mass spectrometry analysis confirmed the presence of one additional reported dysferlin interaction partner (MG53[18] **Table S1**)  Proteins identified in the dysferlin protein complex. For each protein the IPI reference, Official Gene Symbol, and EntrezGene Identifier are shown.(0.11 MB XLS)  Click here for additional data file
Genes (509): AARS1, ABCE1, ABCF2, ACACA, ACLY, ACO2, ACSL3, ACSL4, ACTBL2, ACTC1, ACTG1, ACTN1, ACTN4, ACTR2, ACTR3, ADRM1, ADSS2, AHCY, AHNAK, AIFM1, AIMP1, AK1, ALB, ALDH16A1, ALDH18A1, ALDOA, ANP32A, ANP32B, ANP32E, ANXA2, ARCN1, ARF4, ARF5, ARL2, ARPC1B, ARPC2, ARPC4, ASNS, ASS1, ATIC, ATP1A1, ATP5F1A, ATP5F1B, ATP5F1C, ATP5PB, ATP5PO, ATP6V1E1, ATXN10, BAG6, BUB3, C1QBP, CAD, CALU, CAND1, CAND2, CAPN1, CAPN2, CAPZA1, CAPZB, CAVIN1, CCAR2, CCT2, CCT3, CCT4, CCT5, CCT6A, CCT7, CCT8, CDC37, CDH11, CDH2, CDK2, CDK4, CENPF, CFDP1, CHCHD2, CHMP4B, CKAP4, CKAP5, CKB, CLIC1, CLIC4, CLIP1, CLNS1A, CLTA, CLTC, CNN2, CNN3, CNOT9, COPA, COPE, COPS3, COPS4, COPS5, COPS6, COPS7A, COPS8, COPZ1, CORO1B, CORO1C, CRIP2, CRMP1, CSNK2B, CSRP1, CSRP2, CTNNB1, CTU2, CYC1, CYFIP1, DARS1, DBNL, DCAF8, DCTN1, DDB1, DDX17, DDX39A, DDX3X, DDX5, DEGS1, DES, DHFR, DHRS1, DHX15, DHX9, DIS3, DNAJA1, DNAJA2, DNAJB6, DPP3, DPYSL2, DPYSL3, DSTN, DYNC1H1, DYNC1I2, EEF1B2, EEF1D, EEF1G, EEF2, EFTUD2, EIF1AD, EIF2B4, EIF2B5, EIF2S1, EIF3A, EIF3B, EIF3F, EIF3H, EIF3I, EIF3L, EIF4A1, EIF4A3, EIF4B, EIF4E, EIF4G1, ELP1, ELP5, EMC2, ENO1, EPRS1, ERAP1, ETFA, ETFB, FASN, FDPS, FERMT2, FLNA, FLNB, FLNC, FRYL, FSCN1, GBP2, GCLM, GCN1, GDI2, GFPT1, GMPS, GNAI2, GNAO1, GNAT2, GNB1, GNB2, GRHPR, GSTO1, GSTP1, GTPBP2, GTSE1, HADHA, HAT1, HDAC5, HDAC6, HDLBP, HNRNPA1, HNRNPA3, HNRNPAB, HNRNPD, HNRNPF, HNRNPH1, HNRNPK, HNRNPL, HNRNPM, HNRNPU, HPRT1, HSD17B12, HSD17B7, HSP90AA1, HSP90AB1, HSP90B1, HSPA4, HSPA5, HSPA8, HSPA9, HSPD1, HTATSF1, HUWE1, IDH1, IDH2, IDH3A, IGBP1, IGF2R, IMPDH2, INF2, IPO4, IPO5, IPO7, IQGAP1, ITPA, IVNS1ABP, JAKMIP1, KANK3, KARS1, KIF1B, KIF1C, KIF5B, KPNB1, KRT1, KRT14, KRT73, KRT76, KRT78, KRT85, LARS1, LASP1, LDHA, LMAN1, LMNA, LRP1, LRPPRC, MACF1, MAP1B, MAP2K1, MARCKSL1, MAT2A, MATR3, MCM2, MCM4, MCM6, MCM7, MDN1, MEMO1, MLKL, MOB1B, MOB4, MT-CO2, MTA2, MTAP, MTCH2, MTHFD1, MTHFD1L, MYBBP1A, MYH10, MYH11, MYH14, MYH9, MYOF, NAMPT, NAP1L1, NAP1L4, NAPA, NARS1, NCAPD2, NDUFA10, NDUFA9, NDUFS1, NDUFS3, NEDD4, NEDD4L, NES, NEXN, NIPSNAP2, NRDC, NSFL1C, NUP188, NUP205, NUP93, OGDH, OTUB1, P4HA1, PAICS, PCBP1, PCBP2, PCK2, PCNA, PDHB, PDIA3, PDIA4, PDIA6, PFKL, PFKP, PGD, PGK1, PGLS, PHB1, PHB2, PHGDH, PKM, PLAA, PLOD3, POLR2A, POR, PPM1G, PPP1CA, PPP1CB, PPP2R1A, PPP2R1B, PPP2R2A, PRDX1, PRDX2, PRDX4, PREP, PRKAA1, PRKACA, PRKAG1, PRMT1, PRMT5, PRPF8, PRPH, PRPS1, PSAP, PSAT1, PSMA3, PSMA4, PSMA6, PSMB3, PSMC1, PSMC2, PSMC3, PSMC5, PSMC6, PSMD12, PSMD13, PSMD2, PSMD3, PSMD9, PSME2, PTGES3, PTGR3, PURB, PYCR2, RAB14, RAB18, RAB1A, RAB1B, RAB21, RAB37, RAB3D, RAB5C, RAB6A, RAC2, RACK1, RANBP2, RANBP3, RANGAP1, RARS1, RASA1, RBBP7, RCN1, RCN3, RNH1, RPL11, RPL13A, RPL14, RPL18, RPL18A, RPL3, RPL6, RPN1, RPN2, RPS11, RPS3, RPS3A, RPS4X, RPS5, RPS8, RPS9, RRAS2, RRP12, RTRAF, SAMHD1, SART3, SBNO1, SCFD1, SDHA, SDHB, SEC22B, SEC23A, SEC23B, SEC61A1, SERBP1, SERPINB6, SERPINH1, SF3A1, SF3B2, SF3B3, SFPQ, SFXN1, SFXN3, SHMT1, SHMT2, SLC25A3, SLC25A4, SLC25A5, SMG1, SMNDC1, SND1, SNRNP200, SNX18, SPCS2, SPTAN1, SPTB, SPTBN1, SRM, SRRT, SSB, SSR3, STAT1, STIP1, STOML2, STXBP1, SYNCRIP, TAGLN, TAGLN2, TAP1, TAP2, TAPBP, TARDBP, TARS1, TBCD, TCP1, THADA, THBS1, TLN1, TLN2, TMPO, TMX1, TNPO1, TPI1, TPM3, TPP2, TPR, TRAP1, TRIM28, TRMT1, TUBA1B, TUBA4A, TUBB, TUBB2A, TUBB4B, TUBB6, TXNL1, U2AF1, UBA1, UBA52, UBE2O, UBR4, UBR5, UBXN1, UCK2, UFD1, UGDH, UGGT1, UPF1, UQCRC2, USO1, USP47, USPL1, UTRN, VARS1, VASP, VCL, VCP, VDAC1, VDAC2, VDAC3, VIM, VPS13C, VPS26A, VPS26B, WDR1, WDR77, XPO5, YARS1, YIF1A, YWHAB, YWHAE, YWHAG, YWHAH, YWHAZ, ZYX, ZZEF1

Column: pone.0013854.s004.xls-Sheet1-Unnamed_7
Genes (338): ABCE1, ACAA2, ACADS, ACADVL, ACLY, ACO2, ACSL3, ACTA1, ACTB, ACTC1, ACTN1, ACTN2, ACTN3, ACTR3, ADPRH, AGL, AHCY, AHNAK, AIFM1, AK1, ALB, ALDH2, ALDOA, ANP32A, ANP32E, ANXA2, ANXA6, APEH, ARPC2, ASNS, ASPSCR1, ATIC, ATP1A1, ATP2A1, ATP2A2, ATP5F1A, ATP5F1B, ATP5F1C, ATP5PB, ATP5PO, ATP6V1A, BIN1, C1QBP, CALU, CAND2, CAPZA1, CAPZB, CARS1, CAVIN1, CCAR2, CCT2, CCT3, CCT4, CCT5, CCT6A, CCT7, CCT8, CHMP4B, CKAP4, CKB, CKM, CLIC1, CLIC4, CLIP1, CLTC, CNN3, COPA, COPS8, CSDE1, CTNNA1, CTNNB1, CTPS1, CYC1, DARS1, DES, DLAT, DLST, DNAJA2, DYNC1H1, DYNC1I2, DYSF, EEF1B2, EEF1D, EEF1G, EEF2, EHD4, EIF2S1, EIF3A, EIF3B, EIF3H, EIF3I, EIF4A1, EIF4B, EIF4G1, EMC2, ENO1, ENO3, ESD, ETFA, ETFB, FARSB, FASN, FHL1, FHL3, FKBP4, FLNB, FLNC, FN1, FSCN1, FXR1, GAA, GBP2, GCN1, GDI2, GFPT1, GSTP1, HACL2, HDLBP, HNRNPD, HNRNPF, HNRNPK, HNRNPM, HRC, HSP90AA1, HSP90AB1, HSP90B1, HSPA5, HSPA8, HSPA9, HSPB2, HSPD1, HSPH1, IARS1, IDH1, IDH2, IDH3A, IDH3B, IGBP1, INPPL1, IPO4, IPO5, IQGAP1, KARS1, KIF1B, KIF5B, KLC1, KLHL40, KLHL41, KPNB1, KRT1, KRT14, KRT33A, KRT5, KRT76, KRT78, KRT82, KRT85, LARS1, LDB3, LDHA, LMNA, LMOD3, LRP1, LRRC47, LTA4H, MACF1, MAT2A, MCU, MDH1, MOB4, MYBPC1, MYH3, MYH8, MYH9, MYL1, MYO1C, MYOF, MYOM3, NAE1, NAP1L4, NAPA, NARS1, NDUFA10, NDUFS1, NES, NT5C2, OBSL1, OGDH, OGDHL, OLA1, P4HA1, P4HB, PACSIN2, PCBP1, PCBP2, PCK2, PCNA, PDHA1, PDHB, PDIA3, PDIA4, PDIA6, PFAS, PGAM5, PGK1, PGLS, PHB1, PHB2, PHGDH, PKM, PLCG1, PLS3, PPA1, PPP1CA, PPP1CB, PPP2CB, PPP2R1A, PRDX1, PREP, PRKAA1, PRKACA, PRKCSH, PRMT1, PRMT5, PRPS1, PSMA1, PSMB4, PSMC1, PSMC2, PSMC3, PSMC4, PSMC5, PSMC6, PSMD12, PSMD13, PSMD2, PSMD3, PURB, PYGM, RACK1, RARS1, RBBP5, RBBP7, RCN1, RNH1, RPL11, RPL18, RPL18A, RPL3, RPL4, RPN1, RPN2, RPS3, RPS3A, RPS4X, RPS5, RTRAF, RYR1, SCFD1, SDHA, SERPINB6, SERPINH1, SF3B3, SHMT2, SLC25A11, SLC25A12, SLC25A3, SLC25A4, SLC25A5, SLC39A7, SLC7A5, SNRPA, SNX1, SNX18, SPTAN1, SPTBN1, SRL, SRRT, SSB, SSR1, STIP1, STRN3, SUCLA2, TCEA1, TCP1, TFRC, TLN1, TNNI1, TNNI2, TNNT1, TNNT2, TNNT3, TPI1, TPM2, TPP2, TRAP1, TRIM28, TRIM72, TRIP12, TTLL12, TTN, TUBA1A, TUBB, TUBB2A, TUBB3, TUBB4B, TUBB6, TUFM, TXNL1, UBA1, UBA52, UBAP2L, UBE2O, UGGT1, UQCRC1, UQCRC2, USP15, USP47, USP5, USPL1, VAPA, VARS1, VASP, VCL, VCP, VIM, VPS13A, VPS13C, VPS26A, WDR1, WDR77, YARS1, YWHAB, YWHAE, YWHAG, YWHAH, YWHAZ, ZYX

Column: pone.0013854.s004.xls-Sheet1-Unnamed_12
Genes (222): A2M, AARS1, ABCE1, ACACA, ACACB, ACLY, ACO2, ACSL3, ACSL4, ACTN1, ACTN4, ACTR3, ADSL, ADSS2, AHCY, AHNAK, ALDH18A1, ALDH2, ARCN1, ASNS, ATIC, ATP1A1, ATP5F1A, ATP5F1B, CAD, CAND1, CCT2, CCT3, CCT5, CCT6A, CCT7, CCT8, CDH11, CDH15, CKAP4, CLTC, CLTCL1, COPA, CSE1L, CSNK2B, CTNNA1, CTNNB1, DCTN1, DDX3X, DDX5, DES, DHX15, DHX9, DNAJA1, DNAJA2, DPP3, DPYSL2, DPYSL3, DYNC1H1, DYNC1I2, EEF1A1, EEF2, EIF3A, EIF3B, EIF3CL, EIF3F, EIF3L, EIF4A1, EIF4B, ENO1, EPRS1, FASN, FERMT2, FLNA, FLNB, FLNC, GDI1, GFPT1, GMPS, HAT1, HDLBP, HECTD1, HNRNPF, HNRNPH1, HNRNPK, HNRNPL, HNRNPU, HSP90AA1, HSP90AB1, HSP90B1, HSPA5, HSPA6, HSPA8, HSPA9, HSPD1, HUWE1, IDH1, IDH2, ILK, IMPDH2, IPO5, IPO7, IQGAP1, IVNS1ABP, KIF1B, KIF5B, KPNB1, KRT1, KRT10, KRT14, KRT2, KRT9, KRTAP11-1, LARS1, LMNA, MAN2A1, MCM2, MCM3, MCM4, MCM6, MCM7, MDN1, MYH9, MYOF, NAP1L1, NAP1L4, NARS1, NCAPG, NDUFS1, NDUFS3, NEDD4, NIPSNAP2, NSFL1C, NT5C2, NUP93, OLA1, PAICS, PCK2, PDIA6, PFKL, PFKM, PGD, PGK1, PHGDH, PKM, POLR2A, PPP2R1A, PPP2R2A, PRDX4, PREP, PSMA3, PSMA6, PSMC1, PSMC2, PSMC3, PSMC5, PSMD2, PSMD3, RAB21, RANGAP1, RARS1, RASA1, RPL10A, RPL13, RPL13A, RPL19, RPL3, RPL4, RPN2, RPS8, RRAS2, SART3, SBNO1, SCG3, SEC23A, SEC23B, SEC31A, SERBP1, SERPINH1, SETBP1, SETD2, SF3A1, SF3B3, SHMT2, SMC1A, SND1, SNRNP200, SPTAN1, SPTBN1, STAT1, STIP1, SYNCRIP, TAP1, TARDBP, TCP1, THBS1, TLN1, TMPO, TNPO1, TPI1, TRAP1, TRIM28, TUBA1A, TUBA1B, TUBA4A, TUBB, TUBB2A, TUBB3, TUBB4B, TUBB6, TUT1, UBA1, UBR4, UGDH, UGGT1, UPF1, USO1, USP47, VASP, VCL, VCP, VIM, VPS35, YWHAG, YWHAH, YWHAQ, YWHAZ

Column: pone.0013854.s006.xls-Sheet1-Unnamed_0
Caption: and comparing the textual overlap in MedLine abstracts for dysferlin and other proteins (Figure **S3**)  Conceptual analysis of the dysferlin protein complex. Identified proteins were clustered in the webtool Anni, and the clusters subsequently annotated with concepts. For each cluster the associated proteins are shown, together with a representative associated concept.(0.03 MB XLS)  Click here for additional data file
Genes (235): ACTG1, ACTR2, ACTR3, ADRM1, AIMP1, ANP32A, ANP32B, ANP32E, AP2A1, ARCN1, ARF4, ARF5, ARL2, ARPC2, ARPC4, C1QBP, CAND1, CAND2, CAPN1, CAPN2, CAPZA1, CAPZA2, CAPZB, CCT2, CCT3, CCT4, CCT5, CCT6A, CCT7, CCT8, CDC37, CDK2, CDK4, CHMP4B, CKAP4, CKAP5, CLIP1, CLTA, CLTC, COPA, COPS3, COPS4, COPS5, COPS6, COPS8, CRIP2, CRMP1, CSE1L, CSRP1, CSRP2, DARS1, DBNL, DCTN1, DDB1, DHX15, DIS3, DNAJA1, DNAJA2, DNAJB6, DPYSL2, DPYSL3, DSTN, DYNC1H1, EEF1B2, EEF1D, EEF2, EFTUD2, EIF2B4, EIF2B5, EIF2S1, EIF3A, EIF3B, EIF3F, EIF3H, EIF3I, EIF4A1, EIF4A3, EIF4B, EIF4E, EIF4G1, EPRS1, ERAP1, FSCN1, GCN1, HNRNPA1, HNRNPA3, HNRNPAB, HNRNPD, HNRNPF, HNRNPK, HNRNPL, HSP90AA1, HSP90AB1, HSP90B1, HSPA4, HSPA5, HSPA8, HSPA9, HSPD1, HTATSF1, HUWE1, IGF2R, IPO4, IPO5, IPO7, KARS1, KIF1B, KIF1C, KPNB1, KRT1, KRT14, KRT34, KRT85, LMAN1, MACF1, MAP2K1, MARCKSL1, MYH10, MYH11, MYH14, MYH9, MYL9, NAPA, NEDD4, NEDD4L, NES, NRDC, NSFL1C, NUP188, NUP205, NUP93, P4HA1, PCBP1, PCBP2, PCNA, PDIA3, PDIA4, PDIA6, PLAA, POLR2A, PPA1, PPP1CA, PPP1CB, PPP2CB, PPP2R1A, PPP2R1B, PPP2R2A, PPP4C, PRPF8, PRPH, PSMA3, PSMA4, PSMB3, PSMC1, PSMC2, PSMC3, PSMC5, PSMC6, PSMD12, PSMD13, PSMD2, PSME2, PTGES3, RANBP2, RANBP3, RANGAP1, RARS1, RPL11, RPL13A, RPL14, RPL18A, RPL3, RPL4, RPL6, RPN1, RPN2, RPS11, RPS3, RPS5, RPS8, RTRAF, SCFD1, SEC22B, SEC23A, SEC23B, SEC61A1, SERPINH1, SET, SF3A1, SF3B2, SF3B3, SMNDC1, SNRNP200, SPTAN1, SPTB, SPTBN1, SSB, STIP1, STXBP1, SYNCRIP, TAP1, TAP2, TAPBP, TARDBP, TBCD, TCP1, TLN1, TLN2, TNPO1, TPP2, TPR, TRAP1, TUBA1B, TUBB3, TUBB4B, TXNL1, U2AF1, UBA1, UBA52, UBR4, UBR5, UBXN1, UFD1, USO1, USP5, USP9X, UTRN, VCP, VIM, VPS26A, VPS26B, VPS35, WDR1, XPO5, YIF1A

Column: pone.0013854.s006.xls-Sheet1-Unnamed_2
Genes (86): ANP32A, ANP32E, C1QBP, CAND2, CCT2, CCT3, CCT4, CCT5, CCT6A, CCT7, CCT8, COPS8, CRYAB, CSDE1, DNAJA2, EIF3A, EIF3B, EIF3H, EIF3I, FKBP4, FXR1, HNRNPD, HNRNPF, HNRNPK, HNRNPM, HSP90AA1, HSP90AB1, HSP90B1, HSPA5, HSPA8, HSPA9, HSPB2, HSPD1, HSPH1, MOB4, MYH3, MYH8, NAE1, P4HA1, P4HB, PCBP1, PCBP2, PDIA3, PDIA4, PDIA6, PPA1, PPP1CA, PPP1CB, PPP2CB, PPP2R1A, PSMA1, PSMB4, PSMC1, PSMC2, PSMC3, PSMC4, PSMC5, PSMC6, PSMD12, PSMD13, PSMD2, RPN1, RPN2, SERPINH1, SF3B3, SNRPA, SSB, ST13, STIP1, STRN3, TCP1, TNNI1, TNNI2, TNNT1, TNNT2, TNNT3, TPM2, TPP2, TRAP1, TRIP12, TUBB4B, TXNL1, UBA1, USP15, USP5, VCP

Column: pone.0013854.s006.xls-Sheet1-Unnamed_4
Genes (98): ABCE1, ACO2, ACTN1, ACTN4, ACTR3, ALDH2, CCT2, CCT3, CCT5, CCT6A, CCT7, CCT8, CDH11, CDH15, CKAP4, CTNNA1, CTNNA2, CTNNB1, DCTN1, DES, DNAJA1, DNAJA2, DYNC1H1, DYNC1I2, EIF3A, EIF3B, EIF3F, EIF4A1, EIF4A2, EIF4A3, EIF4B, FERMT2, FLNA, FLNB, FLNC, HECTD1, HNRNPU, HSP90AA1, HSP90AB1, HSP90B1, HSPA5, HSPA6, HSPA8, HSPA9, HSPD1, HUWE1, IDH1, IDH2, IQGAP1, KIF1B, KIF5A, KIF5B, KIF5C, KRT1, KRT10, KRT14, KRT2, KRT6B, KRT77, KRT9, MCM2, MCM3, MCM4, MCM6, MCM7, MYH9, NCAPG, NEDD4, NEDD4L, NSFL1C, PKLR, PKM, PSMA3, PSMA6, PSMC1, PSMC2, PSMC3, PSMC5, PSMD2, RASA1, RPN2, RRAS2, SERPINH1, SETD2, SPTAN1, SPTBN1, STIP1, TARDBP, TCP1, THBS1, TLN1, TLN2, TRAP1, UBR4, VASP, VCL, VCP, VIM
